Source: Rummagene, which extracts columns of genes from supplementary tables. Genes are given as human symbols even where the study used another organism, and not in the table's order.

Genes (428): MICOS13, RPF1, SPEN, IFT52, YARS1, NPC2, RPS15, YBX3, LRRC47, GORASP2, CIRBP, HMGB3, RTRAF, HMGA2, TIMM13, ICMT, NOLC1, MED13, CDKN2A, AMD1, NUP153, CPSF3, ARPP19, PSMC4, PDIA4, NAE1, EXOSC6, SF3B1, SRRM1, HNRNPH1, EXOSC9, CKAP4, HOXA3, RPS25, PRDX5, TTL, SNRPF, XRCC6, CAPN2, DUT, FTO, RWDD1, PSMD1, MLF2, RPL19, SRSF6, CETN2, CISD2, HOOK1, TOMM70, TM9SF3, TPR, AIFM1, CYB5R3, SNRNP200, TRIP6, DNAJC8, SNRPD2, NGRN, PIK3C2A, SNRPD1, SELENOT, ILF3, DIS3, BUD31, RPF2, PCBP2, MAX, SLC38A2, ALG8, PRELID3B, WEE1, HSPE1-MOB4, UBE2G2, ZNHIT1, RRP1, NUCLEOLIN, HDAC3, GRHPR, C5orf15, TLE3, GLRX5, RNF7, UBL4A, SPIN1, TPRKB, NKTR, STARD7, RAB5B, PTTG1, ADRM1, CDC45, TIMM23, RBM8A, MAGOH, RBBP4, AKT1S1, RAP2C, HAX1, MAD2L1, LGMN, NUDT21, EIF5A, GOLM1, NDUFS3, RAB10, SMC3, PRRC2C, PHF6, PEF1, C11orf58, SPCS3, CPOX, SMARCC2, CNN3, SAR1A, DAZAP1, UBE2M, KHSRP, LTA4H, MAK16, NUDT5, PFDN2, PPM1G, ASNSD1, PITRM1, GAPDH, POLR2D, STAG2, CDCA7, TEX261, PGRMC2, RNF20, UCHL5, RPS8, SKIC8, ATAD1, COA3, PPIB, ECT2, CHMP2B, MAGT1, NAA50, FDX1, SHISA5, LDHA, UQCC2, SRPRB, SDHAF3, WDR5, CSTF2, COPS3, PTGES3, COX7B, NEDD8, AP1G1, PAFAH1B1, SRSF9, TUFM, SRPK1, RB1CC1, MMADHC, EIF3M, MRPS30, EIF4G2, NCAPG, ENAH, HDHD5, SEPHS1, MRPS28, RFWD3, EIF4B, NUDC, COX16, C5orf24, GHITM, PFN1, TMBIM6, PPP2CA, UBXN1, IARS2, RPL39, TRIR, CRLS1, ARF6, APLP2, MIX23, RFC3, GINS1, SON, SNRPB, RCC1, CDC5L, ANXA11, RAD23B, FAM32A, GDI1, AFG3L2, REPIN1, EIF5, CD81, NOP2, H3-3B, ARHGAP17, SKP2, IQGAP1, OXA1L, PPP4C, IDH3B, RCC2, PSMA7, DIPK1B, SUCLG1, WDR26, ELP2, NRAS, GMNN, NAA38, RPN2, CKB, CCNB1, ELOB, UQCRC1, GRB2, DTL, CALM3, EMC4, HNRNPA3, POLR1D, NET1, EMC10, NOB1, GADD45GIP1, CS, KDELR2, MSH6, SMARCA5, LAS1L, EIF3G, CIAO1, CAPZA2, BAZ2A, COX5A, TSLIG3B, MTR, ADK, ZC3H4, CLSTN1, RPAP3, ACLY, HMGN1, FAM199X, UBE2D2, KDM3B, KAT6A, CAND1, DCAF12, PCNP, PSAT1, TUG1, PPP2R1A, PCM1, WDR77, ZNF503, HMGN4, WDR43, MRPL22, UCHL3, XPNPEP1, SNRNP40, JAK1, SYAP1, RAB1A, LRRC58, NDUFV3, NHP2, EIF4A2, BCAS2, UBE2Q1, ALDH18A1, DYNC2LI1, HOXA5, DDX39A, CDCA5, SS18L2, HSP90AB1, TMEM209, AP3M1, CALM1, C19orf53, COTL1, MRPL34, DHX15, CCDC117, HADHA, ATP5F1D, RPA1, ADSL, CHERP, MCM2, ZBTB10, SRSF4, PCBP1, UBE2I, EXOSC8, GAPVD1, EWSR1, UNC45A, FASTKD4, NID1, PRKAR1A, HNRNPA0, HEY1, FDFT1, MCMBP, SMC4, GFPT1, MAPK1, PSMD2, MRPS15, DEGS1, RPL24, UBE2A, MANF, ELOC, MRPL21, SF3B6, TTLL12, ZFP36L2, MTF2, RPLP0, SSR2, S100A11, TMEM248, ATIC, GSPT1, ESD, HSD17B12, IRF2BP2, MECP2, SRSF1, BCAT1, ATP5F1C, MYCBP, DNAJC2, RSRC2, USP22, SZRD1, SF3A1, COX17, PFN2, LRPAP1, DDX47, CTBP1, RABEPK, MCM4, RABGGTB, RNF130, MTHFD2, RAVER1, CALM2, PCMT1, KPNB1, RAB11A, ACAT2, RNASEH2C, CFAP298, IDH3G, AK2, RAB5C, ZWINT, ACTN4, RBM34, RPRD1A, TIMMDC1, ALDOA, SLC7A5, CHD4, POP7, WASF1, TRMT10C, RPL27, HNRNPU, DNAJC7, RTN3, CENPE, PRR14, ARGLU1, CSE1L, COX5B, BCKDK, TOPBP1, EIF2S2, COMMD2, HEXB, NR2F2, IARS1, NUP62, MRPL47, GLUL, TUBA1B, PIGK, TIMM10, PSMA2, MRPL49, RPA3, VDAC1, DBN1, MRPL55, HYPK, SLC25A11, DCXR, STIP1, VPS72, CSNK1D, SMARCA4, TFG, IMPDH2, CTDNEP1, PSMD6, CLPP, ANKRD40, PSMD10, CWC15, CSNK1E, TOP2A, ARLN, RDH11
Column: supp_079050.121_Supplemental_Table_2.csv--Gene_name
Caption: Supplemental Material

Paper: PMC9014880
